Gene lists read by software from the paper's tables and supplementary files (Rummagene). Names were converted to human gene symbols, whatever the organism studied; row order is not kept.

Genes (5): CYP27A1 CYP7B1 SPAST SPG11 SPG7
Column: pone.0259397.s005.xlsx-Planilha1-Gene
Caption: complains about decreased pain sensation in the LL. All datasets can be found in **S3 Table**  Full dataset with clinical, genetic and neurophysiological information.AA, Amino acid; ACMG, American College of Medical Genetics and Genomics; CMCT: Central Motor Conduction Time; LL: lower limbs; SPRS, Spastic Paraplegia Rating Scale; SSEP: Somatosensory Evoked Potential; UL: upper limbs.(XLSX)  Click here for additional data file

Paper: PMC8631666
